Paper: PMC11457223
Gene lists read by software from the paper's tables and supplementary files (Rummagene). Names were converted to human gene symbols, whatever the organism studied; row order is not kept.

Column: jp4c04225.nxml-Table_2-sample_name
Genes (5): SP4, SP1, SP2, GPAT3, SP3
